Paper: PMC11534482
Source: Rummagene, which extracts columns of genes from supplementary tables. Genes are given as human symbols even where the study used another organism, and not in the table's order.

Column: CTM2-14-e1762-s002.xlsx-Sheet1-Supplementary_Table_1_Primers_for_quantitative_real-time_RT-PCR
Genes (18): CX3CR1, CXCL12, IL10, CCL2, MMP9, WNT7B, CXCL1, CXCL2, CXCL10, CCR2, CCL3, CXCL5, CXCL11, PDGFB, WNT5A, MRC1, MMP12, CD163
